Paper: PMC12180188
Gene lists read by software from the paper's tables and supplementary files (Rummagene). Names were converted to human gene symbols, whatever the organism studied; row order is not kept.

Column: 11689_2025_Article_9626.nxml-Table_2-Symbol; 11689_2025_9626_MOESM1_ESM.xlsx-Table_S6_Functional_annotation-Unnamed_5; 11689_2025_9626_MOESM1_ESM.xlsx-Table_S6_Functional_annotation-Unnamed_6
Genes (5): DBH, ANO1, TEP1, TBCC, MTMR10

Column: 11689_2025_9626_MOESM1_ESM.xlsx-Table_S3_MAGMA_candidate_genes-Supplementary_Table_3_Results_from_candidate_gene-based_association_analysis_by_MAGMA
Genes (51): PRKCQ, SNRK, NKX2-4, SCN11A, FOXP1, LRFN2, KDM4A, ARHGAP39, PCDH15, TMEM200C, TRAIP, IQCF3, IQCF5, CNTN2, PTPRF, GRIK4, IQCF1, C8orf82, CAMKV, PSD3, METTL15, ITGA1, IQCF2, MST1R, POC1B, MON1A, SCN10A, CNTNAP2, GRM3, CALD1, DUSP6, SV2C, PICK1, EPHA7, XRN2, CDH8, SYT10, GRM7, VGLL3, LSM6, SORCS3, ABHD5, NRXN1, FOXP2, DCC, KLHL1, ANO10, COL19A1, KCTD16, SLC10A7, SLC38A1

Column: 11689_2025_9626_MOESM1_ESM.xlsx-Table_S3_MAGMA_candidate_genes-Unnamed_1
Genes (52): SCN10A, GRM3, XRN2, IQCF5, NKX2-4, EPHA7, KCTD16, IQCF3, SORCS3, TTLL10, FOXP1, TMEM200C, CALD1, ABHD5, SNRK, CNTN2, SV2C, CDH8, LRFN2, PICK1, ARHGAP39, LSM6, ITGA1, PRKCQ, MON1A, SLC10A7, GRM7, ANO10, C8orf82, REELD1, GRIK4, IQCF2, POC1B, CNTNAP2, SYT10, TRAIP, SLC38A1, VGLL3, FOXP2, SCN11A, DUSP6, METTL15, KDM4A, KLHL1, DCC, IQCF1, PTPRF, MST1R, NRXN1, PSD3, COL19A1, CAMKV

Column: 11689_2025_9626_MOESM1_ESM.xlsx-Table_S4_Mapped_genes-Unnamed_1
Genes (103): POC1B, DDX55, TAFA2, CNTNAP1, GABRR2, SHANK2, SRRD, UBE2J1, FASTKD2, EIF2B1, ELMO1, RETREG3, STAT3, ATP10B, PSMC3IP, NAGLU, ING5, GABRA6, RNGTT, ATP2B1, NKIRAS2, GALNT17, ZNF423, TPST2, ARHGAP27, NPAS3, BECN1, CCDC92, ADAM11, EEF1B2, RPP38, PALM2AKAP2, FAM171A1, ACBD7, ADAM23, SLC35F4, FARP2, GALNT4, KCTD3, PXDN, VTA1, DCLRE1C, CROCC2, RRAGD, STK25, NDUFS1, MLX, DHX58, CEMIP, KIF1A, ZNF664, KANSL1, ANO7, ATP6V0A1, EPHA4, SUV39H2, TUBG1, MAB21L4, CHRD, CCNG1, GABRB2, KLF7, TFIP11, PRPF18, KAT2A, ANKRD6, ZC2HC1B, MDH1B, PNRC1, STAT5B, CPO, NKX3-2, JUP, GATA3, LRP1B, FMNL1, HSD17B1, DNAH10, SPATA32, CAVIN1, EIF2B5, NMT2, DCAKD, OLAH, FUCA2, STX11, ADAT2, ADGRG6, FGF3, TENM3, POC1B-GALNT4, CRHR1, PPFIA1, PEX3, PLAGL1, SLC11A1, HPS4, PRICKLE2, UNC13C, TNS1, TUBG2, STAT5A, DSEL

Column: 11689_2025_9626_MOESM1_ESM.xlsx-Table_S4_Mapped_genes-Unnamed_2
Genes (105): ZNF664, POC1B, VTA1, GABRB2, CNTNAP1, PXDN, ARHGAP27, DHX58, PSMC3IP, PNRC1, EEF1B2, POC1B-GALNT4, NKIRAS2, ELMO1, CCL16, SLC35F4, FMNL1, KAT2A, ANKRD6, GALNT4, RRAGD, PPFIA1, EIF2B5, UNC13C, EPHA4, NDUFS1, CAVIN1, ACBD7, GATA3, MAB21L4, CEMIP, FASTKD2, ATP2B1, PLAGL1, ADAM11, LRP1B, PALM2AKAP2, DCAKD, DSEL, TENM3, STX11, KLF7, TFIP11, RPP38, SRRD, DNAH10, SUV39H2, ZNF423, FAM171A1, HPS4, KIF1A, ADGRG6, ANO7, CCDC92, ZC2HC1B, TAFA2, ADAM23, BECN1, SPATA32, SHANK2, FARP2, CCNG1, STAT3, GALNT17, MLX, PEX3, NAGLU, STK25, ING5, GABRR2, RETREG3, FGF3, CCL23, EIF2B1, FUCA2, TPST2, HSPB9, STAT5A, NPAS3, KANSL1, JUP, ADAT2, CRHR1, STAT5B, GABRA6, KCTD3, RNGTT, PRICKLE2, OLAH, ATP10B, HSD17B1, UBE2J1, TNS1, CPO, ATP6V0A1, MDH1B, NKX3-2, TUBG2, NMT2, PRPF18, CHRD, TUBG1, DCLRE1C, DDX55, SLC11A1
